Paper: PMC12789124
Source: Rummagene, which extracts columns of genes from supplementary tables. Genes are given as human symbols even where the study used another organism, and not in the table's order.

Column: 415_2025_Article_13614.nxml-Table_2-Gene
Genes (5): TARDBP, SOD1, OPTN, FUS, C9orf72
